Paper: PMC11571712
Source: Rummagene, which extracts columns of genes from supplementary tables. Genes are given as human symbols even where the study used another organism, and not in the table's order.

Column: 13046_2024_3224_MOESM4_ESM.xlsx-Supplementary_Table_S3-Unnamed_2
Genes (979): THRAP3, TIMM23B, SMARCE1, TRIM27, TEX10, JMJD1C, CPSF6, RPS16, RPS15A, PRRC2C, RFC1, RPS5, SURF4, EDC4, DNTTIP2, NOL9, LUZP1, SF3A1, DDX5, RPRD2, RMP64, ARL1, MAFF, SCAF4, XAB2, RPL9, DARS1, RPL27A, ECE1, DDX31, SIN3A, TJP1, RBBP6, SNRNP200, YTHDC1, EPB41L3, NSUN4, DDX1, HNRNPU, NFAT5, MBOAT7, AFF4, AKAP12, GIGYF2, VDAC1, KRT9, SPECC1, TRAK2, RPL19, INO80, NRAS, ZNF800, CENPF, KRT8, DDX46, FLNB, TIMM50, POLR2B, ZNF30, ARF1, EPHA2, RBM25, SLC38A2, ZMYM4, RPL10, AGFG1, IMMT, SRPRA, USP34, EVPL, SLC38A1, ATAD5, INCENP, EIF2A, SPTBN1, EPC2, KPLCE, DDX3X, MTA3, RBM26, TADA2B, MOV10, RNF2, ZFR, PDS5A, LAS1L, KRT1, TDRD5, VDAC2, PPFIA1, CHERP, DENND4A, ZNF638, RAI14, LDHA, ZC3H3, DHX9, CHD4, POLR1A, ITGB1, TECR, HNRNPA1, RPL23, RPL36, H1-3, VDAC3, DST, SLC25A1, TRRAP, BAZ1A, EMD, CGN, CKAP5, LEMD3, SLC25A3, THOC2, KIF4A, SETD1A, ARID2, RASAL2, ELOA, RPS14, LRPPRC, DDX50, RARS1, HNRNPD, RHEB, SLC25A11, NUMA1, EXOSC9, SLC4A7, RBM22, TASOR, AP5Z1, RAB5C, DDX24, RPL36A, POLE, TNPO1, ALG1, PHF2, PCF11, DDX54, NPM1, EMC3, GTF3C1, SQSTM1, ZNF207, ACTB, NIPBL, SRP54, RRP1B, SEC61A1, BAZ1B, PRR11, HSD17B12, MTDH, GTF2I, LENG8, PCBP1, SART1, IDH2, ATAD3A, FADS1, DSG1, CSNK2A2, PRKDC, RSBN1L, ZNF813, SF1, SOAT1, WIZ, CAPZA2, RSL1D1, CEP170, SGPP1, DERL1, CEBPZ, RBMX, PRPF8, PPP1CC, GTF3C3, BOP1, GOLGA4, MRPS12, CCNB1, SLC25A22, YLPM1, PRR12, TMEM33, DNAJC11, NSA2, SNRPD2, RPL24, ZMYM3, SCAF11, NBN, BARD1, SON, EXOSC10, APOBEC3B, WDR33, NUP85, ERLIN1, ESYT1, STAG1, RANBP2, RALBP1, RPS20, RAB35, HDAC2, TEAD1, DPM1, NCOR2, TOR1AIP1, CRNKL1, MIA3, PCM1, SF3B2, MRPS5, RPN1, PIGK, YTHDF3, LPCAT1, ATRX, SSR3, NFXL1, RBM12B, SBSN, RPL18, NBAS, POLR1E, DECR1, RPS23, STT3A, LRWD1, EIF4G1, H1-5, CDC45, SRSF11, RGPD8, EIF2AK2, SLC16A1, RRP7A, MFAP1, ATXN7, CHAMP1, PTBP3, TOX4, TNIP2, RTN4, HADHB, CHD3, SMCHD1, VIRMA, NONO, FLOT2, AP2A1, HSPD1, XRCC5, ZNF512, ZBTB21, RBM5, LSG1, RABL3, EIF4A3, CYFIP2, EIF2S2, NUP93, GTF3C5, NCOA6, GAPDH, KMT2A, SMARCA1, ITPR3, CAV2, ZNF281, RAB5B, KRT6B, RAP1A, TMF1, ATXN2L, EBNA1BP2, EP400, RAB6A, SLC16A3, DHCR7, PRSS3, AHNAK2, EHMT2, MSMO1, PSMC2, WNK1, PEX14, BRIX1, SRRM1, MAP7D1, KRT14, CHD6, NUP214, SMC1A, XPR1, MED15, ESYT2, RPL32, KIF22, EPRS1, COIL, HNRNPM, TONSL, PRSS2, PAXBP1, SERBP1, KIAA1671, OXA1L, UTP14A, DHX30, KRT6C, RPL17-C18orf32, LARP1, ACIN1, NXF1, PNPLA6, SUGP2, POLR2A, TAF2, LMNB2, STIM1, UBR5, UQCR10, ZNF326, RAB7A, RBM19, CSTF2, MCU, TUFM, RAB10, BUB3, PSMC6, RPL29, NUP98, PIGT, AHCY, SPCS3, FIP1L1, HSD17B4, ABCF1, CANX, CDKN2AIP, DDX27, AHCTF1, CUX1, MYBBP1A, KHDRBS1, PPP1R10, IDH3B, PSPC1, POP1, RAN, SYNE2, BCLAF1, ARID1A, MICAL2, FXR2, TPR, SLC35B2, KHSRP, CENPC, SMARCC2, PTBP1, EIF3A, KTN1, KRT6A, BCAP31, HNRNPUL2, ZNF888, ATP5MG, DCD, CLPTM1L, HP1BP3, NUP107, NUCLEOLIN, GCN1, H1-0, STRBP, TRIM33, RAD50, GNAS, RPL27, TMPO, RER1, CREBBP, SLC30A5, WDR5, SLCO4A1, DDX21, NUP205, MRPS2, MBD3, RAB8A, DYNLL1, MED1, SCAF8, NUP58, ATP5F1C, MBD2, DSP, CYBA, HNRNPH3, MPHOSPH10, NUP160, OGT, HNRNPC, CELF1, CTDSPL2, ZNF24, KPNA3, HNRNPUL1, RAC1, DDX6, RNF121, LARP4, CEPT1, KRT7, ATP5F1A, FXR1, CNOT1, PPP1CA, SRFBP1, SSR4, ZC3H14, PICALM, CPSF2, RAB3D, SPEN, CAV1, CCT8, CBX8, SLC12A2, CD44, WDR43, SNRPD1, PPHLN1, RPS3A, RPL13, G3BP2, RAP1B, RBMX2, RPS4X, PC, SCAMP4, RBM27, BRPF1, ATF7IP, RPS7, THEM6, LEO1, NOP2, DIRAS2, SAFB2, STOM, H4C13, GEMIN4, DKC1, NOM1, EPB41L2, RAB5A, HCFC1, H3-3B, RESF1, C1orf35, ELAVL1, CNOT12, HNRNPF, MCCC1, ZNF616, CDCA5, RPL30, SMARCD1, RRBP1, HUWE1, TAF5L, LRRC59, SLC25A20, NSDHL, RPL7L1, HTATSF1, SCRIB, ZDHHC5, ERBIN, BMS1, MYOF, UPF1, PIGU, FNDC3B, EHMT1, DHX15, FNBP4, HSPH1, RPL35A, SPTLC1, UBE3B, RHBDD2, KRT74, SLMAP, RHOG, SMN1, SIPA1L3, KIDINS220, BAP1, ICE1, SNRPB, PES1, NAT10, ZNF644, NOL10, TUBA1C, SENP3, MINK1, JUND, NCOR1, RAB13, MRPL21, SFXN1, STAU2, UQCRC2, DLG1, DPY19L2, MED23, MT-CO1, SPTAN1, HNRNPA3, SART3, GCC2, NDUFA10, SLC35F6, MAP4, G3BP1, CDK11B, ZNF845, SLC1A5, USP10, ZNF808, CIT, TRMT6, RAB1A, SNRPE, POM121, PRPF19, SETX, ZNF462, CAVIN1, NOL8, ZFP91, RRS1, RRAS2, EEF1G, INTS13, HSD17B10, MYH9, RPS2, RAVER1, PABPC1, ZMYND8, SLC27A4, CSNK2B, NDC1, MT-ATP6, NUP153, TP53BP1, HNRNPK, AHNAK, RAB2A, YARS2, LEPROT, GOLGA2, CHD9, GAR1, KNOP1, IWS1, PSMC4, INTS10, BLTP2, YTHDF2, MTCH2, IPO7, POLRMT, GPHRB, PPP1R9B, KRT17, GNL3, ESF1, GSPT2, TMEM38B, CCDC86, DDOST, DDX10, MYH6, NCEH1, DDX18, NCBP3, SMARCA4, EZH2, NCOA5, KDM1A, SMARCA2, AGPAT5, MYO1C, ANKRD11, HNRNPH1, TUBB4B, TARDBP, RPS27, ATP5F1B, DDX23, RSBN1, GLYR1, TMEM97, HDLBP, TAF6L, AP2A2, YTHDC2, DHX37, NUP188, RPL28, DGKK, SMARCC1, OAT, SLC20A1, RPS24, KRT5, TRIP12, UQCRC1, PUF60, ZC3H15, KDM2A, HSPA9, KRT16, ATP13A1, SLC12A7, CDCA2, NOP56, TUBB, SMC4, PHF8, EIF5B, ZC3H11A, RPL3, CEP131, CERS6, GPRIN1, RACK1, PHB2, PPIG, ATP1A1, SRPRB, TAF6, UBAP2L, INTS2, DNAJC21, MAVS, CSNK2A1, MCM7, LRIF1, ANAPC1, DHX29, DAD1, PHB1, CPSF4, OSTC, RAB14, KDELR1, PATL1, IRF2BPL, NF2, BRCA1, PPP1CB, RPS3, ZNF592, PARN, RPL13A, THOC1, MACF1, DHCR24, ORC5, LPCAT3, KAT6B, SNRPA1, CDIPT, DERL2, HM13, IMP3, UTP20, SEC61B, MYO19, VIM, GPATCH8, HEATR1, MRTO4, AQR, MGA, UTRN, LUC7L3, NUP155, AP2M1, SMPD4, GTF3C2, STRN, ZBTB11, ALDH18A1, SMARCB1, ORC3, RPS18, MRPS31, FTSJ3, PLEC, CDC73, TMEM214, RPL7A, SNW1, NUP88, NUDT21, HSPA8, TPX2, HNRNPDL, HNRNPA2B1, WBP11, NFRKB, RRP8, LMO7, SUPT20H, PABPN1, SNRPD3, SFSWAP, VMA21, SUN1, MTA1, RPL31, RPL26, DDX20, ZFC3H1, CHD8, PDHA1, KIF23, ENO1, SRSF4, RIF1, CCAR1, RBFOX1, SVIL, QSER1, ANXA2, SF3A2, PHF3, TCERG1, KRT10, U2AF2, TJP2, SNRNP70, HACD3, LMNB1, RPS27A, GNL2, MRE11, LYN, GNL3L, ZNF471, RPL14, LBR, SLC3A2, SLC7A5, DNMT1, VAPB, RACGAP1, PMPCB, RBM14, MT-CO2, MTA2, SF3B6, MS4A10, FLOT1, CUL4B, NEMP1, TRAP1, PHRF1, MATR3, PEX13, SPATS2L, PDCD11, NUMB, RAB18, RPL11, ZC3H13, RAB21, DNAJC10, TAP1, DDX4, INTS12, UTP3, SAP130, DYNC1H1, NOLC1, KPRP, JUP, POLDIP3, HNRNPA0, IGF2BP1, ITPRID2, TOP1, DNAJA1, PDS5B, TRIM24, BRD4, HSPA5, NOL6, DHX57, PPAN-P2RY11, SRP68, PRPF31, DOCK7, GON4L, EIF4A2, VAPA, TSPO, KNL1, THOC6, RBM15, ATAD2, KEAP1, RPS8, EIF3CL, EMSY, ZNF687, DDX52, PSMC3, DHX34, RPS6, HSP90AB1, URB1, TCOF1, TRPM4, TRIP11, CDKAL1, AP3B1, SLC33A1, LMF2, EIF3G, SMARCD2, BRD7, NKRF, PPL, FBL, EEF1A2, AFDN, REXO4, PRPF6, MPRIP, STX5, MED12, DNAJA2, PRSS1, NUP62, TLN1, BOD1L1, MDN1, SRCAP, BAIAP2L1, IGF2BP2, FAM120A, PRP4K, ATP2A2, DNAJC13, NOP58, FASN, MIDEAS, ALYREF, DLG5, MCM3AP, SMARCA5, STRIP2, RANGAP1, NUDCD2, CTNND1, FLNA, MKI67, SCCPDH, RHOA, PSMD3, ZNF525, NF1, NCBP2, ZYX, CDK12, SLC25A5, RPS26, ELOVL1, TAF4, SENP1, RPL23A, SLTM, PTPN1, CHTOP, MED13L, ZFHX3, PAF1, FLG2, ZCCHC8, CYB5R3, U2SURP, RRAS, DMAP1, CLPTM1, RPS9, RPRD1B, ELOVL5, MSH6, DDX42, PBRM1, DIDO1, CAPRIN1, PGAM5, AKAP8, RPL8, RBM17, NCAPD3, RPL7, CSDE1, STT3B, SEC22B, RALY, TFIP11, HRNR, EEF2, RPL22, ACOT9, PCCA, TEX2, CDC27, GATAD2A, WAPL, UPF3B, SLC25A10, MRPL16, WDR18, BPTF, AP3D1, PARP1, ARID4B, ATAD3B, TAF15, ZC3HAV1, ABCF2, TOMM40, ITCH, ZNF318, RBM34, PRPF40A, SNRPC, POGZ, RBM28, KIF18B, GOLGB1, FYTTD1, RPL15, SETD2, PKM, RPL34, S100A8, CPSF7, PSIP1, ICMT, HDAC1, NNT, RAB1B, NSD2, NUP133, RPS11, KRT2, SF3B1
